Paper: PMC7408266
Gene lists read by software from the paper's tables and supplementary files (Rummagene). Names were converted to human gene symbols, whatever the organism studied; row order is not kept.

Column: biomolecules-10-01034.nxml--Protein
Caption: average peak area values and validated using Western blotting and immunofluorescence, as shown in **Table 2**  The table represents interacting proteins of SDC1 having higher peak area values. The values were rounded off to the nearest whole numberEWSR1FUSSRSF3HNRPNKHNRH1DDX5NONOSRSF1EDC4RENT1TAF15MYO1CDDX17SRSF7EIF3CEIF3LHNRPMILF3SRSF4THOC4DHX15XRCC5ABCF1EIF5B
Genes (22): FUS, ALYREF, EIF3L, UPF1, DDX17, SRSF7, TAF15, SRSF3, SRSF1, HNRNPM, XRCC5, ABCF1, DHX15, EWSR1, EDC4, EIF3C, EIF5B, NONO, MYO1C, DDX5, ILF3, SRSF4
